Gene lists read by software from the paper's tables and supplementary files (Rummagene). Names were converted to human gene symbols, whatever the organism studied; row order is not kept.

Genes (179): A1BG A2M ACOT4 AFM AGT AHSG AK1 ALB ALDOA AMBP APCS APOA1 APOA2 APOA4 APOB APOC1 APOC2 APOC3 APOC4 APOD APOE APOF APOH APOL1 APOM ATAD2 ATRN AZGP1 B2M BPGM C1QA C1QB C1QC C1R C1S C2 C3 C4A C4B C4BPA C5 C6 C7 C8A C8B C8G C9 CAT CD14 CD5L CFB CFD CFH CFHR1 CFHR2 CFHR3 CFHR5 CFI CFP CLU COMP CP CPB2 CPN1 CPN2 CRP CSF1R DSP EFEMP1 F10 F11 F12 F13B F2 F5 F9 FCGBP FCN3 FGA FGB FGG FLNA FLOT2 FN1 GAPDH GC GSN HABP2 HBA1 HBB HBD HBE1 HGFAC HP HPR HPX HRG HSP90B1 ICAM1 IGFALS IGLL5 INSM1 ISLR2 ITGA2B ITGB3 ITIH1 ITIH2 ITIH3 ITIH4 JCHAIN KLKB1 KMT2C KNG1 KPNA5 LBP LCP1 LDHA LGALS3BP LOC102724971 LPA LTF LYZ MAN1A1 MYO18B OIT3 ORM1 ORM2 P4HB PCSK9 PEPD PF4 PGLYRP1 PGLYRP2 PLG PON1 PON3 PPBP PPIA PRG2 PRG4 PROC PROS1 PSMB4 PSMC6 PTGDS RAN RBP4 RNF180 RPAP3 SAA1 SAA4 SBSN SELENOP SERPINA1 SERPINA11 SERPINA12 SERPINA3 SERPINA4 SERPINA6 SERPINA7 SERPINC1 SERPIND1 SERPINF1 SERPINF2 SERPING1 SPP2 SPTA1 TDRD1 TF THBS1 TIAM2 TKT TLN1 TRIM33 TTR VCL VIM VTN VWF
Column: mmc6.xlsx-Targeted_Modules-Unnamed_1
Caption: 10–15 days in severely ill participants who eventually recovered or stabilized (TG4) (Figure 3I; **Table S5**)  Table S5. Targeted proteomics modules and association with clinical outcome, related to Figure 3

Genes (416): A1BG A2M ABI3BP ACTA1 ACTB ACTBL2 ACTC1 ACTG1 ADAMDEC1 ADGRF5 ADGRG6 ADIRF ADM AFM AGT AHNAK AHSG ALB ALCAM AMBP APCS APOA1 APOA2 APOA4 APOC1 APOC2 APOC3 APOC4 APOD APOE APOF APOH APOM ARHGDIB ARPP19 ASGR2 ATF6 ATF6B ATRN AZGP1 B2M BASP1 BCHE BIN2 BMP1 BOC BPIFB1 BST1 BTD C19orf33 C1QA C1QB C1QBP C1QC C1R C1RL C1orf56 C2 C3 C4A C4B_2 C9 CADM1 CALD1 CAMP CAST CAVIN2 CC2D2B CCDC126 CCDC80 CCL14 CD109 CD14 CD44 CD59 CD74 CD99L2 CDH13 CDH5 CDHR2 CDHR5 CDV3 CEACAM1 CEACAM5 CEACAM6 CEACAM8 CFB CFH CFHR2 CFHR3 CFI CFL1 CFP CHGA CHGB CHL1 CLEC3B CLU CNPY3 COL1A1 COL1A2 COL3A1 COL4A2 COL6A3 CP CPB2 CPN2 CPS1 CRP CSF1 CSF1R CST6 CSTA CTRB2 CTSG CTTN CUTA CXCL16 DBI DCD DMKN DNAJC12 DPEP2 DTD1 ECM1 EEA1 EGFR ELN EMILIN2 ENG ENSA ERN1 ESAM F2 F5 F8 F9 FABP1 FAS FCGR2C FCGR3A FCGR3B FETUB FGA FGB FGFR1 FGG FGL2 FLNC FLT4 FN1 FSTL1 GC GGCT GGH GM2A GOLM1 GOLM2 GP1BA GP2 GPLD1 GPNMB GPX3 GUCA2A H1-2 H1-3 H1-4 H1-5 H2AC17 H2AC20 H2AC8 H2AX HBA2 HBB HBD HBG1 HBG2 HBZ HEG1 HLA-B HLA-C HMGB1 HNRNPC HP HPR HPX HRG HYOU1 ICAM1 ICAM2 ICAM3 ICOSLG IGF1 IGFBP3 IGFBP4 IGFBP5 IGFBP6 IGFBP7 IGLL5 IL18BP IL1RAP IL33R IL6ST INHBC INPP5D ITGA7 ITGB1 ITIH1 ITIH2 ITIH3 ITIH4 ITPR2 JCHAIN JPT1 KIT KLKB1 KNG1 KRT1 KRT10 KRT13 KRT14 KRT15 KRT16 KRT17 KRT18 KRT19 KRT2 KRT31 KRT33B KRT35 KRT36 KRT4 KRT5 KRT6A KRT6B KRT75 KRT77 KRT8 KRT80 KRT9 KRTDAP LAIR1 LAMP1 LAMP2 LBP LCN2 LCP1 LGALS3BP LILRA3 LOC102723407 LOX LPA LRG1 LSAMP LTBP1 LTBP2 LUM LYVE1 MAEL MAN1A1 MANF MAP1B MAPK1IP1L MARCKS MBL2 MEPE MERTK MGP MMP14 MMP2 MMRN1 MMRN2 MYH1 MYH13 MYH7 MYOZ1 MYRF NACA NBL1 NCAM1 NECTIN1 NECTIN3 NEGR1 NPC2 NRGN NUCB1 NUCKS1 OAF OGN OIT3 ORM1 ORM2 OSCAR OSMR PCDH15 PCNP PCOLCE PDAP1 PDCD1LG2 PDGFB PDGFRB PDLIM5 PDLIM7 PECAM1 PF4 PI16 PI3 PIGR PIK3IP1 PLG PLTP PLXDC2 PODXL PON1 POTEJ PPBP PRAP1 PRG4 PRH2 PROCR PROS1 PRR4 PRSS1 PRSS3 PTGDS PTMA PTPN18 PTPRG PTPRJ PTPRM PVR PZP RBP4 REG1A REG1B RIDA RNASE2 RNASE6 RPS27A RRBP1 RTKN2 RTN4 S100A8 S100A9 SAA1 SAA2 SAA4 SBSN SCGB1A1 SDC1 SDC4 SDF4 SELE SELENOP SELL SELP SERPINA1 SERPINA10 SERPINA2 SERPINA3 SERPINA4 SERPINA5 SERPINA6 SERPINA7 SERPINB1 SERPINC1 SERPIND1 SERPINF1 SERPINF2 SERPING1 SH3BGRL SH3BGRL2 SH3BGRL3 SIRPA SLC38A10 SLC39A14 SNCA SPARCL1 SPINK5 SPP1 SRGN SULF2 SUMO2 SUMO3 SUSD5 TCN1 TF TGFBR2 TGOLN2 TLN1 TMEM40 TMPRSS12 TMSB10 TMSB15A TMSB4X TREML2 TTN TTR TUBA1B TUBA4A TUBB1 TWSG1 TXN VASN VASP VCAM1 VCAN VIM VNN1 VTN WFDC3 XPO6 YIPF3 ZNF620 ZYX ZZEF1
Column: mmc7.xlsx-GlobalP_Modules-Unnamed_1
Caption: than the participants with more severe disease trajectories (TG4–5) (adj.p = 2.68e−19, Figure 3N; **Table S6**)  Table S6. Global proteomics modules and association with clinical outcome, related to Figure 3

Genes (92): ADA ARTN AXIN1 CASP8 CCL11 CCL13 CCL19 CCL2 CCL20 CCL23 CCL25 CCL28 CCL3 CCL4 CCL7 CCL8 CD244 CD274 CD40 CD5 CD6 CD8A CDCP1 CSF1 CST5 CX3CL1 CXCL1 CXCL10 CXCL11 CXCL5 CXCL6 CXCL8 CXCL9 DNER EIF4EBP1 FGF19 FGF21 FGF23 FGF5 FLT3LG GDNF HGF IFNG IL10 IL10RA IL10RB IL12B IL13 IL15RA IL17A IL17C IL18 IL18R1 IL1A IL2 IL20 IL20RA IL22RA1 IL24 IL2RB IL33 IL4 IL5 IL6 IL7 KITLG LIF LIFR LTA MMP1 MMP10 NGF NRTN NTF3 OSM PLAU S100A12 SIRT2 SLAMF1 STAMBP SULT1A1 TGFA TGFB1 TNF TNFRSF11B TNFRSF9 TNFSF10 TNFSF11 TNFSF12 TNFSF14 TSLP VEGFA
Column: mmc5.xlsx-Olink_Modules-Unnamed_1
Caption: S3B. WGCNA identified six modules ranging from 6 to 30 soluble proteins (Figure S3C; **Table S4**)  Table S4. Olink modules and association with clinical outcome, related to Figure 3

Paper: PMC10203880
